Paper: PMC10718625
Gene lists read by software from the paper's tables and supplementary files (Rummagene). Names were converted to human gene symbols, whatever the organism studied; row order is not kept.

Column: kja-23323.nxml--Name
Caption: ULBP 1–3: RPL19, MICB, ULBP1–3, and β-actin genes. The primer sequences are listed in **Table 1**  List of Primers Used in Multiplex RTPCRMICAAnti-senseMICBULBP1ULBP2ULBP3RPL19β-actin
Genes (6): RPL19, ULBP3, ULBP2, ULBP1, MICB, MICA
